Paper: PMC12575734 (part 1 of 2)
Source: Rummagene, which extracts columns of genes from supplementary tables. Genes are given as human symbols even where the study used another organism, and not in the table's order.

Column: 41598_2025_21969_MOESM1_ESM.xlsx-Table_S1-Table_S1_Differentially_expressed_genes_using_direct_RNA; 41598_2025_21969_MOESM1_ESM.xlsx-Table_S1-Unnamed_1
Genes (123): ACSL1, ADM, AKIRIN2, ALPL, APOBEC3A, BAG1, BBOF1, BCL11B, BPI, CD38, CDA, CES1, CLC, CMPK2, DDX60L, DOK3, DYSF, EEF1A1, EEF1B2, EMC3, EPSTI1, FBXO7, FCGR1A, GBP1, GRN, GYPC, H1-2, H2AC19, HP, HRH2, IFI27, IFI35, IFI44, IFI44L, IFIT2, IFIT3, IFITM3, IRF7, ISG15, JCHAIN, KCNJ15, KLRB1, KLRG1, LAP3, LCN2, LGALS2, LMNB1, LRG1, LTF, LY6E, MMP8, MPO, MX1, MX2, MZB1, NACA2, NFIX, NMI, NOP53, OAS1, OAS2, OAS3, OASL, PADI4, PARP9, PCGF5, PDZK1IP1, PGLYRP1, PLBD1, PLD4, PLOD1, PLSCR1, PSMG4, RETN, RNASE2, RPL10A, RPL23, RPL31, RPL32, RPL34, RPL35, RPL35A, RPL37, RPL37A, RPL38, RPL39, RPLP2, RPS12, RPS14, RPS16, RPS20, RPS21, RPS25, RPS27A, RPS29, RSAD2, S100A12, S100A8, S100A9, SAMD9L, SATB1, SEMA4A, SERPING1, SHISA4, SIGLEC14, SIGLEC5, SIRPB1, SLC11A1, SLC25A39, STAT1, TCN2, TESC, TIFA, TNFAIP6, TNFSF10, TNFSF13B, TOMM7, TPT1, TRIM22, TSPAN5, UBA52, UBE2J1, ZDHHC18

Column: 41598_2025_21969_MOESM1_ESM.xlsx-Table_S3-Table_S3_Differentially_expressed_genes_using_Illumina
Genes (570): A2M, ABCG2, ACOT11, ADAMTS5, ADGRA3, ADGRE3, ADIPOR1, AFAP1, AGRN, AIM2, AJAP1, AK5, AKAP7, ALDH5A1, ANGPT1, ANK1, ANKH, ANKRD22, AP2A1, APOBEC3A, APOBEC3H, APOL1, APOL4, ARHGAP11A, ARHGEF12, ARL4A, ASAP1, ASCC2, ASPM, AUNIP, AZIN2, BAG1, BAK1, BATF, BBOF1, BCL2L1, BEND2, BIK, BLVRA, BLVRB, BMP2K, BNIP3L, BPGM, BST2, BUB1, BUB1B, C1QA, C9orf40, C9orf78, CA8, CACNA2D3, CALHM6, CAPN5, CARM1, CASP7, CASS4, CBR1, CCDC15, CCDC7, CCN3, CCNA2, CCNB1, CCNB2, CCNE1, CCNE2, CCNF, CCNI, CCNJL, CD1C, CD1E, CD274, CD38, CDC25A, CDC34, CDC42BPA, CDC6, CDCA2, CDCA7, CDH1, CDKN3, CDT1, CDYL, CENPF, CENPM, CENPU, CENPW, CES1, CHAC2, CHAF1A, CHEK1, CHMP5, CIMAP1B, CIP2A, CKS1B, CKS2, CLIC2, CLSPN, CMPK2, CMTM2, CNIH3, COL5A2, CR1L, CRPPA, CTSF, CTSL, CXCL10, CXCL5, CYBRD1, DCAF12, DCAF6, DCUN1D1, DDIAS, DDX60, DENND5B, DEPDC1, DHFR, DHRS9, DHX58, DLGAP5, DMAC2L, DMTN, DNAJA4, DNAJB2, DNAJC6, DNASE1L3, DPCD, DPEP3, DPM2, DTL, DTX3L, DUSP5, DYRK3, E2F7, E2F8, EAF2, EFHC2, EIF2AK1, ELL2, EMC3, ENKUR, ENTPD5, EPB41, EPB42, EPCAM, EPN2, EPPK1, EPSTI1, ERCC6L, ESCO2, ESPL1, ESPN, ETV7, EVPL, EXO1, FABP5, FAM111B, FAM117A, FAT1, FAT4, FAXDC2, FBXO5, FBXO6, FBXO7, FBXO9, FCER1A, FCGBP, FCGR1A, FECH, FEN1, FER1L5, FKBP8, FLACC1, FOXO3, FOXO4, FRMD4A, GABARAPL2, GALM, GALNT5, GATA1, GBP1, GBP3, GBP4, GBP5, GBP6, GCAT, GCH1, GCLC, GGH, GINS2, GLDC, GLRX5, GMNN, GMPPB, GMPR, GNG11, GPR146, GPR34, GPT2, GSPT1, GTSE1, GUCD1, GUK1, GYPA, GYPB, GYPC, H1-5, H2AC11, H2AC12, H2AC14, H2AC15, H2AC18, H2AC21, H2AC25, H2AC4, H2AC8, H2AX, H2BC10, H2BC11, H2BC12, H2BC14, H2BC15, H2BC17, H2BC18, H2BC3, H2BC5, H2BC6, H2BC7, H2BC8, H2BC9, H3C1, H3C10, H3C12, H3C13, H3C14, H3C2, H3C3, H3C7, H3C8, H4C1, H4C13, H4C14, H4C2, H4C3, H4C4, H4C6, H4C9, HAGH, HDC, HELLS, HEMGN, HEPACAM2, HERC5, HERC6, HGD, HJURP, HLA-DQB1, HMGB2, HMGB3, HMMR, HP, HSP90B1, IDH1, IDH2, IFI27L1, IFI35, IFI44, IFI6, IFIH1, IFIT1, IFIT2, IFIT3, IFIT5, IFITM1, IFNG, IGF2BP2, IL5RA, IRF4, IRF7, ISCA1, ITGB8, ITLN1, JAZF1, JCHAIN, KANK2, KAT2B, KIAA1958, KIF11, KIF20A, KIFC1, KLHDC7B, KLHL14, KLRB1, KRT1, LAP3, LDHA, LDLR, LGALS1, LGALS3BP, LHFPL2, LILRA5, LINGO2, LMNB1, LOC124904411, LOX, LTK, LY6E, LYNX1, MAD2L1, MANF, MAP2K3, MARCHF8, MARF1, MBNL3, MCM10, MCM2, MCM4, MCM6, MCM7, MED25, MEGF6, MFAP3L, MFSD2B, MICAL2, MILR1, MIMS2, MKRN1, MOSPD1, MPP1, MRC1, MRC2, MS4A4A, MT1E, MT2A, MTHFD2, MXI1, MYBL2, MYL4, MYL6B, MYLK4, MYOF, MZB1, N4BP3, NCAPG, NEIL3, NEK2, NFIX, NMNAT3, NOG, NRCAM, NRP1, NRXN1, NSUN3, NTNG2, NUF2, NUGGC, OAS1, OAS2, OAS3, OASL, ODAD4, OLFM2, OLIG2, OPTN, OR2W3, ORC1, ORC6, OSBP2, PAGE2B, PALM2AKAP2, PALS2, PAQR9, PARP10, PARP12, PARP14, PARP9, PBK, PBX1, PCDH1, PCLAF, PCMTD2, PCNA, PDCD1LG2, PDIA4, PDIA6, PDZK1IP1, PF4V1, PGM5, PHOSPHO1, PIM1, PIP4K2A, PITHD1, PIWIL4, PLAC8, PLD4, PLEK2, PLK1, PLSCR1, PLVAP, POC1A, POLL, POLQ, PPBP, PPM1A, PPP3R1, PRDX4, PRDX6, PRR11, PRRG4, PSAT1, PSME2, PSMF1, PTGDR2, PTGFR, PTMS, PTPRS, PTTG1, PZP, QSOX2, R3HDM4, RAB11B, RAB2B, RAB39A, RABGAP1L, RACGAP1, RAD51, RANBP10, RANBP17, RASSF8, RBFOX2, RBM38, RECQL4, RGS10, RILP, RIOK3, RNASE2, RNF10, RNF11, RNF14, RNF182, RPIA, RPS6KA5, RRM2, RTN1, RTP4, RUFY4, RUMY2, RUNDC3A, S100A12, S100A9, SAMD9L, SCD, SCO2, SDF2L1, SEC11C, SEC14L3, SEC14L4, SELENBP1, SEPTIN4, SERPINB2, SERPING1, SESN3, SFRP2, SGO2, SH3BP4, SHCBP1, SIGLEC1, SLC14A1, SLC16A10, SLC16A14, SLC1A4, SLC25A21, SLC25A37, SLC25A39, SLC26A8, SLC4A1, SLC4A10, SLC6A12, SLC6A8, SLC6A9, SLFN14, SMIM5, SMPD3, SNCA, SORBS3, SOX6, SPAG5, SPATS2L, SPC24, SPECC1, SPTB, ST6GALNAC4, STAT1, STAT2, STIL, STMN1, STMP1, STRADB, SWT1, TAL1, TANGO2, TAP1, TBC1D22B, TBCEL, TCF19, TCN2, TCP11L2, TDRD7, TDRD9, TEKTIP1, TENT5C, TESC, TFEC, THRB, TICRR, TIGD3, TIMELESS, TIMM10, TLCD4, TLN2, TMC5, TMEM150B, TMEM63B, TMOD1, TNFRSF17, TNFSF10, TNFSF4, TNS1, TOP2A, TPX2, TRAK2, TRIM10, TRIM22, TRIM23, TRIM58, TRIM69, TRIP13, TSPAN5, TTK, TUBA1B, TXNDC11, TXNDC16, TXNDC5, TYMP, UAP1, UBA52, UBB, UBE2H, UBE2J1, UBE2L6, UBE2O, UBE2S, UBE2T, UBXN6, UHRF1, USP12, VCF1, VWCE, WARS1, WDR31, WDR76, XBP1, XRCC2, YBX1, YBX3, YIPF6, YOD1, YPEL3, ZER1, ZNF135, ZWINT

Column: 41598_2025_21969_MOESM1_ESM.xlsx-Table_S3-Unnamed_1
Genes (572): A2M, ABCG2, ACOT11, ADAMTS5, ADGRA3, ADGRE3, ADIPOR1, AFAP1, AGRN, AIM2, AJAP1, AK5, AKAP7, ALDH5A1, ANGPT1, ANK1, ANKH, ANKRD22, AP2A1, APOBEC3A, APOBEC3H, APOL1, APOL4, ARHGAP11A, ARHGEF12, ARL4A, ASAP1, ASCC2, ASPM, AUNIP, AZIN2, BAG1, BAK1, BATF, BBOF1, BCL2L1, BEND2, BIK, BLVRA, BLVRB, BMP2K, BNIP3L, BPGM, BST2, BUB1, BUB1B, C1QA, C9orf40, C9orf78, CA8, CACNA2D3, CALHM6, CAPN5, CARM1, CASP7, CASS4, CBR1, CCDC15, CCDC7, CCN3, CCNA2, CCNB1, CCNB2, CCNE1, CCNE2, CCNF, CCNI, CCNJL, CD1C, CD1E, CD274, CD38, CDC25A, CDC34, CDC42BPA, CDC6, CDCA2, CDCA7, CDH1, CDKN3, CDT1, CDYL, CENPF, CENPM, CENPU, CENPW, CES1, CHAC2, CHAF1A, CHEK1, CHMP5, CIMAP1B, CIP2A, CKS1B, CKS2, CLIC2, CLSPN, CMPK2, CMTM2, CNIH3, COL5A2, CR1L, CRPPA, CTSF, CTSL, CXCL10, CXCL5, CYBRD1, DCAF12, DCAF6, DCUN1D1, DDIAS, DDX60, DENND5B, DEPDC1, DHFR, DHRS9, DHX58, DLGAP5, DMAC2L, DMTN, DNAJA4, DNAJB2, DNAJC6, DNASE1L3, DPCD, DPEP3, DPM2, DTL, DTX3L, DUSP5, DYRK3, E2F7, E2F8, EAF2, EFHC2, EIF2AK1, ELL2, EMC3, ENKUR, ENTPD5, EPB41, EPB42, EPCAM, EPN2, EPPK1, EPSTI1, ERCC6L, ESCO2, ESPL1, ESPN, ETV7, EVPL, EXO1, FABP5, FAM111B, FAM117A, FAT1, FAT4, FAXDC2, FBXO5, FBXO6, FBXO7, FBXO9, FCER1A, FCGBP, FCGR1A, FECH, FEN1, FER1L5, FKBP8, FLACC1, FOXO3, FOXO4, FRMD4A, GABARAPL2, GALM, GALNT5, GATA1, GBP1, GBP3, GBP4, GBP5, GBP6, GCAT, GCH1, GCLC, GGH, GINS2, GLDC, GLRX5, GMNN, GMPPB, GMPR, GNG11, GPR146, GPR34, GPT2, GSPT1, GTSE1, GUCD1, GUK1, GYPA, GYPB, GYPC, H1-5, H2AC11, H2AC12, H2AC14, H2AC15, H2AC18, H2AC21, H2AC25, H2AC4, H2AC8, H2AX, H2BC10, H2BC11, H2BC12, H2BC14, H2BC15, H2BC17, H2BC18, H2BC3, H2BC5, H2BC6, H2BC7, H2BC8, H2BC9, H3C1, H3C10, H3C12, H3C13, H3C14, H3C2, H3C3, H3C7, H3C8, H4C1, H4C13, H4C14, H4C2, H4C3, H4C4, H4C6, H4C9, HAGH, HDC, HELLS, HEMGN, HEPACAM2, HERC5, HERC6, HGD, HJURP, HLA-DQB1, HMGB2, HMGB3, HMMR, HP, HSP90B1, IDH1, IDH2, IFI27L1, IFI35, IFI44, IFI6, IFIH1, IFIT1, IFIT2, IFIT3, IFIT5, IFITM1, IFNG, IGF2BP2, IL5RA, IRF4, IRF7, ISCA1, ITGB8, ITLN1, JAZF1, JCHAIN, KANK2, KAT2B, KIAA1958, KIF11, KIF20A, KIFC1, KLHDC7B, KLHL14, KLRB1, KRT1, LAP3, LDHA, LDLR, LGALS1, LGALS3BP, LHFPL2, LILRA5, LINGO2, LMNB1, LOX, LTK, LY6E, LYNX1, MAD2L1, MANF, MAP2K3, MARCHF8, MARF1, MBNL3, MCM10, MCM2, MCM4, MCM6, MCM7, MED25, MEGF6, MFAP3L, MFSD2B, MICAL2, MILR1, MIMS2, MKRN1, MOSPD1, MPP1, MRC1, MRC2, MS4A4A, MT-ATP6, MT-CO3, MT-ND6, MT1E, MT2A, MTHFD2, MXI1, MYBL2, MYL4, MYL6B, MYLK4, MYOF, MZB1, N4BP3, NCAPG, NEIL3, NEK2, NFIX, NMNAT3, NOG, NRCAM, NRP1, NRXN1, NSUN3, NTNG2, NUF2, NUGGC, OAS1, OAS2, OAS3, OASL, ODAD4, OLFM2, OLIG2, OPTN, OR2W3, ORC1, ORC6, OSBP2, PAGE2B, PALM2AKAP2, PALS2, PAQR9, PARP10, PARP12, PARP14, PARP9, PBK, PBX1, PCDH1, PCLAF, PCMTD2, PCNA, PDCD1LG2, PDIA4, PDIA6, PDZK1IP1, PF4V1, PGM5, PHOSPHO1, PIM1, PIP4K2A, PITHD1, PIWIL4, PLAC8, PLD4, PLEK2, PLK1, PLSCR1, PLVAP, POC1A, POLL, POLQ, PPBP, PPM1A, PPP3R1, PRDX4, PRDX6, PRR11, PRRG4, PSAT1, PSME2, PSMF1, PTGDR2, PTGFR, PTMS, PTPRS, PTTG1, PZP, QSOX2, R3HDM4, RAB11B, RAB2B, RAB39A, RABGAP1L, RACGAP1, RAD51, RANBP10, RANBP17, RASSF8, RBFOX2, RBM38, RECQL4, RGS10, RILP, RIOK3, RNASE2, RNF10, RNF11, RNF14, RNF182, RPIA, RPS6KA5, RRM2, RTN1, RTP4, RUFY4, RUMY2, RUNDC3A, S100A12, S100A9, SAMD9L, SCD, SCO2, SDF2L1, SEC11C, SEC14L3, SEC14L4, SELENBP1, SEPTIN4, SERPINB2, SERPING1, SESN3, SFRP2, SGO2, SH3BP4, SHCBP1, SIGLEC1, SLC14A1, SLC16A10, SLC16A14, SLC1A4, SLC25A21, SLC25A37, SLC25A39, SLC26A8, SLC4A1, SLC4A10, SLC6A12, SLC6A8, SLC6A9, SLFN14, SMIM5, SMPD3, SNCA, SORBS3, SOX6, SPAG5, SPATS2L, SPC24, SPECC1, SPTB, ST6GALNAC4, STAT1, STAT2, STIL, STMN1, STMP1, STRADB, SWT1, TAL1, TANGO2, TAP1, TBC1D22B, TBCEL, TCF19, TCN2, TCP11L2, TDRD7, TDRD9, TEKTIP1, TENT5C, TESC, TFEC, THRB, TICRR, TIGD3, TIMELESS, TIMM10, TLCD4, TLN2, TMC5, TMEM150B, TMEM63B, TMOD1, TNFRSF17, TNFSF10, TNFSF4, TNS1, TOP2A, TPX2, TRAK2, TRIM10, TRIM22, TRIM23, TRIM58, TRIM69, TRIP13, TSPAN5, TTK, TUBA1B, TXNDC11, TXNDC16, TXNDC5, TYMP, UAP1, UBA52, UBB, UBE2H, UBE2J1, UBE2L6, UBE2O, UBE2S, UBE2T, UBXN6, UHRF1, USP12, VCF1, VWCE, WARS1, WDR31, WDR76, XBP1, XRCC2, YBX1, YBX3, YIPF6, YOD1, YPEL3, ZER1, ZNF135, ZWINT

Column: 41598_2025_21969_MOESM1_ESM.xlsx-Table_S5-Table_S5_Poly_A_tail_length_estimation
Genes (813): ABHD2, ABTB1, ACAA1, ACSL1, ACTB, ACTG1, ACTN1, ACTN4, ACTR2, ACTR3, ADAR, ADGRE5, ADIPOR1, AFTPH, AGTRAP, AHNAK, AHSP, AIF1, AKNA, ALAS2, ALDOA, ALOX5, ANAPC16, ANKRD13A, ANXA11, ANXA6, AP1S2, AP2M1, AP2S1, AP5B1, APBB1IP, APH1A, APLP2, APOBR, AQP9, ARF1, ARF5, ARHGAP26, ARHGAP30, ARHGAP45, ARHGDIB, ARL4C, ARL6IP5, ARPC2, ARPC3, ARPC4, ARPC5, ARRB2, ASAH1, ASCC2, ASGR2, ATG13, ATP5F1A, ATP5F1B, ATP5F1E, ATP5MC2, ATP5MG, ATP5MJ, ATP5PB, ATP6V0C, ATP6V0E1, AURKAIP1, B2M, BABAM1, BAG1, BAG6, BAZ1B, BBC3, BBOF1, BCL2L1, BEST1, BLOC1S2, BLVRB, BNIP3L, BRI3, BSG, BST2, BTF3, BTG1, BTN3A3, BZW1, C5AR1, CAB39, CALM1, CALR, CAP1, CAPNS1, CAPZA1, CAPZA2, CAPZB, CARD16, CARM1, CAT, CCDC124, CCDC88B, CCNB1IP1, CCND3, CCNI, CCT2, CCT3, CCT4, CCT8, CD247, CD2BP2, CD300A, CD302, CD37, CD44, CD48, CD52, CD53, CD68, CD74, CD79A, CDC34, CDC42EP3, CDIPT, CDK17, CDK9, CDKN1B, CDKN2D, CDV3, CEBPB, CERK, CES1, CFL1, CHD2, CHMP3, CIB1, CIRBP, CITED2, CLEC2B, CLEC4D, CLEC4E, CLIC1, CLK3, CLNS1A, CLU, CMIP, CMTM2, CNBP, CNN2, CNOT8, COMMD6, COPE, COPS2, CORO1A, CORO1B, COTL1, COX4I1, COX6B1, COX7C, COXFA4, CPPED1, CREB1, CSF2RA, CSF3R, CSNK2B, CST3, CST7, CTDNEP1, CTNNB1, CTSB, CTSD, CTSS, CTSW, CXCR1, CXCR2, CXCR4, CYBA, CYBB, CYFIP2, CYRIB, CYSTM1, CYTIP, DAP3, DAPP1, DARS1, DAZAP2, DBI, DCAF11, DCAF12, DCPH1, DDX39B, DDX3X, DDX5, DEFA1, DEFA3, DEK, DERL3, DHX9, DMTN, DNAJA1, DNAJB6, DOCK11, DOCK8, DOK2, DUS1L, DYNLL2, ECHDC1, EDF1, EEF1A1, EEF1B2, EEF1D, EEF1G, EEF2, EEIG1, EHBP1L1, EHD1, EID1, EIF1, EIF1B, EIF2AK1, EIF3E, EIF3F, EIF3H, EIF3L, EIF4A1, EIF4B, EIF4EBP2, EIF4H, ELOB, ELOC, EMC10, EMC3, EMP3, ENO1, EPB41, ERGIC1, ERO1A, ERP29, EVI2B, F8A1, FAU, FAXDC2, FBXL3, FBXL5, FBXO7, FBXO9, FCER1G, FCGR3A, FCGR3B, FCN1, FGFBP2, FGFR1OP2, FGL2, FGR, FKBP1A, FKBP5, FKBP8, FLNA, FLOT2, FNBP1, FOS, FPR1, FRAT1, FTH1, FTL, FUNDC2, FUS, FXYD5, FYB1, GABARAP, GAPDH, GBP2, GCA, GDI2, GIMAP2, GIMAP5, GIMAP7, GLIPR1, GLRX, GLRX5, GLUL, GMCL1, GMFG, GNA13, GNAI2, GNAS, GNG2, GNLY, GPSM3, GPX1, GRINA, GRN, GSPT1, GSTK1, GUK1, H2AC6, H3-3A, H3-3B, HCLS1, HDGF, HDLBP, HELZ2, HLA-A, HLA-B, HLA-C, HLA-DPA1, HLA-DPB1, HLA-DQB1, HLA-DRA, HLA-DRB1, HLA-DRB5, HLA-E, HLA-F, HMGA1, HMGN2, HNRNPA0, HNRNPA1, HNRNPAB, HNRNPC, HNRNPK, HNRNPM, HSD17B11, HSP90AA1, HSP90AB1, HSPA8, ICAM3, IDH3G, IER2, IFI30, IFITM1, IFITM2, IFITM3, IFNAR2-IL10RB, IFNGR2, IGLL5, IL10RA, IL17RA, IL2RG, IL32, IL7R, IMP4, IQGAP1, IQGAP2, IRF1, ISCU, ITGAL, ITGB2, ITM2B, ITSN2, JAML, JAZF1, JCHAIN, KCNJ15, KCTD12, KLF2, KPNB1, KRT1, KYNU, LAMP1, LAPTM5, LASP1, LCN2, LCP1, LDHB, LDLRAP1, LGALS3, LGALS9, LILRB1, LILRB2, LIMD2, LIME1, LIMK2, LIPA, LITAF, LRCH4, LRP10, LRRC25, LRRC47, LSP1, LST1, LTA4H, LTB, LY6E, LYN, LYZ, MAF1, MAN2B1, MAP1LC3B, MAP2K2, MAP2K3, MAPKAPK2, MARCHF7, MARCHF8, MARCKS, MARF1, MBD2, MBD5, MBOAT7, MBP, MEA1, MED13L, METTL9, MGAT1, MICOS10, MICU1, MIDN, MIIP, MIMS2, MKRN1, MLLT1, MMP24OS, MMP25, MNDA, MOB1A, MOB3A, MORF4L1, MPP1, MPZL3, MRPL37, MRPL51, MRPL53, MS4A6A, MSN, MT1F, MT2A, MTPN, MXI1, MYCBP, MYD88, MYH9, MYL12A, MYL12B, MYL6, MYO1G, NAA30, NACA, NADK, NAMPT, NBR1, NCF2, NCF4, NCKAP1L, NDUFS5, NFE2, NFIX, NHERF1, NIFK, NKG7, NME2, NOMO1, NOP53, NPC2, NPL, NPM1, NPRL3, NR3C1, NRGN, NSA2, NSMAF, NUAK2, NUP214, OAZ1, OCIAD1, ODC1, OGFRL1, OPTN, OS9, OST4, PABPC1, PACS1, PACSIN2, PADI4, PAK1, PAK2, PAPOLA, PCBP1, PCBP2, PCGF5, PFDN5, PFN1, PGK1, PHF1, PICALM, PIGC, PIK3CD, PIM1, PINK1, PIP4K2A, PJA2, PKM, PLP2, PNPLA2, PNRC1, PNRC2, POC1B, POLR2J, PPBP, PPIA, PPP1CA, PPP1R7, PPP1R8, PPP2R5A, PPP2R5C, PPT1, PRAM1, PRDX2, PRDX5, PRDX6, PREX1, PRKCB, PRR13, PSAP, PSMB8, PSMC6, PSMD2, PSME1, PSME2, PSMF1, PTBP1, PTMA, PTPN1, PTPN18, PTPN6, PTPRC, PUF60, PYGL, R3HDM4, RAB11B, RAB31, RAB9A, RAC1, RAC2, RACK1, RALBP1, RALY, RANBP10, RAP1A, RAP1B, RASSF5, RBM18, RBM38, RBM5, RBX1, RELB, RETREG2, RGS10, RGS18, RGS19, RGS2, RHOG, RICTOR, RILP, RILPL2, RIOK3, RMDN1, RNASEK, RNASET2, RNF10, RNF149, RNF187, ROCK1, RP2, RPL10, RPL10A, RPL11, RPL12, RPL13, RPL13A, RPL14, RPL15, RPL17, RPL18, RPL18A, RPL19, RPL21, RPL22, RPL23, RPL23A, RPL24, RPL26, RPL27, RPL27A, RPL28, RPL29, RPL3, RPL30, RPL31, RPL32, RPL34, RPL35A, RPL36, RPL36A, RPL36AL, RPL37, RPL37A, RPL38, RPL39, RPL4, RPL41, RPL5, RPL6, RPL7, RPL7A, RPL8, RPL9, RPLP1, RPLP2, RPN2, RPS10, RPS11, RPS12, RPS13, RPS14, RPS15, RPS15A, RPS16, RPS17, RPS18, RPS19, RPS2, RPS20, RPS21, RPS23, RPS24, RPS25, RPS26, RPS27, RPS27A, RPS28, RPS29, RPS3, RPS3A, RPS4X, RPS5, RPS6, RPS7, RPS8, RPS9, RPSA, RRS1, RSBN1L, RSL1D1, RTN3, RXRA, S100A11, S100A12, S100A4, S100A6, S100A8, S100A9, SAMHD1, SAMTOR, SARAF, SAT1, SDCBP, SEC11A, SECTM1, SELENOK, SELL, SEMA4D, SEPTIN9, SERBP1, SERF2, SERPINA1, SERPINB1, SERTAD3, SESN3, SF3A1, SFPQ, SH2B2, SH3BGRL3, SHISA5, SIGLEC5, SIPA1, SIRPB1, SKP1, SLA, SLC25A37, SLC25A39, SLC25A6, SLC35A5, SLC45A4, SLC4A1, SLC75A1, SLC7A7, SLCO3A1, SLIRP, SMAP2, SMARCB1, SMCHD1, SNCA, SNX11, SOD2, SON, SORL1, SPCS1, SPG21, SPN, SQOR, SQSTM1, SRGN, SRP9, SRPRA, SRRD, SRSF5, SRXN1, SSB, SSH2, SSR2, SSR4, ST13, ST6GALNAC4, STK10, STK17A, STMP1, STXBP2, STXBP3, SUN2, SYF2, SYK, TAF10, TAGLN2, TALDO1, TAP2, TBCA, TESC, TGFB1, TGOLN2, THBS1, THEMIS2, TKT, TLN1, TLR2, TLR4, TMBIM6, TMC8, TMED1, TMEM140, TMSB10, TMSB4X, TNFRSF14, TNFRSF1B, TNFSF13, TNIP1, TOB2, TOLLIP, TOMM6, TOMM7, TPGS2, TPI1, TPM3, TPP1, TPT1, TRIM14, TRIM28, TRIM58, TRIR, TSC22D3, TSPO, TUBA1A, TUBA4A, TUBB, TUBB1, TXNDC9, TXNIP, TYMP, TYROBP, UBA52, UBALD2, UBB, UBC, UBE2D3, UBE2L3, UBE2L6, UBE2N, UBL5, UBL7, UBN1, UBR1, UBXN1, UBXN6, UCP2, UQCR11, UQCRB, URI1, USP12, UXT, VAMP5, VAPA, VASP, VAV1, VIM, VMP1, VNN2, VPREB3, VPS51, VSIR, WARS1, WASF2, WBP2, WDR45, WDR6, XAB2, XRCC5, XRCC6, YBX1, YBX3, YME1L1, YPEL3, YPEL5, YWHAB, YWHAE, YWHAZ, ZER1, ZFP36, ZFP36L1, ZFP36L2, ZFTRAF1, ZNF622, ZYX

Column: 41598_2025_21969_MOESM1_ESM.xlsx-Table_S8-Unnamed_5; 41598_2025_21969_MOESM1_ESM.xlsx-Table_S8-Unnamed_6
Genes (45): APOBEC3A, BAG1, CD38, CES1, CMPK2, EMC3, EPSTI1, FBXO7, FCGR1A, GBP1, GYPC, HP, IFI35, IFI44, IFIT2, IFIT3, IRF7, JCHAIN, KLRB1, LAP3, LMNB1, LY6E, MZB1, NFIX, OAS1, OAS2, OAS3, OASL, PARP9, PDZK1IP1, PLD4, PLSCR1, RNASE2, S100A12, S100A9, SAMD9L, SERPING1, SLC25A39, STAT1, TESC, TNFSF10, TRIM22, TSPAN5, UBA52, UBE2J1

Column: 41598_2025_21969_MOESM1_ESM.xlsx-Table_S10-Table_S10_Differentially_APA; 41598_2025_21969_MOESM1_ESM.xlsx-Table_S10-Unnamed_1
Genes (27): AIMP1, ATG4B, BMI1, CCNG2, CHMP7, DDX46, DYRK2, ERGIC2, HPS1, JAZF1, LYRM4, MRPL35, MTREX, NIPBL, OGT, PGS1, PRPF38A, PRR5L, RCHY1, RTF1, SATB1, SELENOK, SPCS3, TRAK1, VMA12, XPOT, ZNF281

Column: 41598_2025_21969_MOESM1_ESM.xlsx-Table_S12-Table_S12_Functional_annotations_of_multi-omics_analysis
Genes (1422): A2M, ABCB10, ABCC1, ABCD2, ABCF1, ABCF3, ABI3, ABL1, ABL2, ACTB, ACTR2, ACTR3, ACVR2A, ADA, ADAM10, ADAM15, ADAM8, ADAM9, ADAMTS5, ADAR, ADCY7, ADD1, ADGRE1, ADGRE2, ADGRE5, ADGRG3, ADM, ADORA2A, ADSS2, AHR, AHSP, AIF1, AIM2, AIMP1, AKAP17A, AKIRIN1, AKIRIN2, AKNA, AKT1, ALAS2, ALCAM, ALOX5, ALOX5AP, ALS2, ANGPT1, ANKHD1, ANKRD17, ANO6, ANXA1, ANXA3, AP1G1, AP1S1, AP3B1, APBB1IP, APIP, APOBEC3A, APOBEC3C, APOBEC3G, APOBEC3H, APOL1, APOL2, APOL3, APP, AQP3, AREL1, ARF1, ARG1, ARHGEF2, ARID1A, ARID4A, ARID5A, ARL8B, ARRB2, ASCL2, ASH1L, ATAD3A, ATF2, ATG12, ATG16L1, ATG7, ATP11C, ATP1B1, ATP5IF1, ATP7A, AUP1, AZU1, B2M, B4GALT1, BACH2, BAD, BAG6, BAK1, BANF1, BANK1, BAP1, BATF, BAX, BCL11B, BCL2, BCL2L1, BCL2L11, BCL3, BCL6, BCR, BECN1, BID, BIRC2, BIRC3, BLNK, BLOC1S6, BMI1, BNIP3L, BPGM, BPI, BRCC3, BRD1, BRD2, BRD4, BRD7, BSG, BST1, BST2, BTK, BTLA, BTN2A1, BTN3A1, BTN3A3, BTNL3, C1QA, C1QBP, C1QC, C1QTNF3, C1RL, C5AR1, C9orf72, CACTIN, CALCOCO2, CALM1, CALR, CAMK4, CAMLG, CAMP, CARD8, CASP1, CASP3, CASP4, CASP7, CASP8, CBL, CCDC88B, CCL5, CCN3, CCNB2, CCND3, CCR1, CCR2, CCR6, CCR7, CCT5, CD14, CD151, CD160, CD163, CD164, CD180, CD1C, CD1D, CD1E, CD2, CD22, CD244, CD247, CD274, CD28, CD300A, CD300C, CD300E, CD300LB, CD320, CD36, CD38, CD3D, CD3E, CD3G, CD4, CD40, CD44, CD46, CD47, CD48, CD5, CD55, CD58, CD59, CD6, CD68, CD7, CD74, CD79A, CD79B, CD81, CD83, CD86, CD8A, CD8B, CD9, CD93, CD96, CD99, CD99L2, CDC37, CDC42EP2, CDK5RAP3, CDK6, CEACAM1, CEACAM3, CEACAM4, CEACAM8, CEBPB, CEBPE, CEBPG, CELF1, CERT1, CFD, CFL1, CFLAR, CFP, CGAS, CHMP3, CHMP5, CHST2, CHUK, CIB1, CIITA, CITED2, CKLF, CLC, CLEC10A, CLEC1B, CLEC4A, CLEC4D, CLEC4E, CLEC7A, CLPB, CLPTM1, CLU, CMKLR1, CMTM3, CMTM7, CNIH1, CNN2, CNOT7, CNPY3, COMT, CORO1A, COTL1, CPTP, CR1, CR1L, CRCP, CREB1, CREB3, CREBBP, CREBZF, CRIP1, CRISP3, CRKL, CRTAM, CRTC3, CSF1R, CSF2RB, CSF3R, CSK, CSNK1A1, CST3, CTNNB1, CTNNBL1, CTSC, CTSD, CTSF, CTSH, CTSL, CTSS, CTSW, CUEDC2, CUL3, CUL4A, CX3CR1, CXCL10, CXCL16, CXCL3, CXCL5, CXCR1, CXCR2, CXCR3, CXCR4, CXCR5, CYBA, CYBB, CYLD, CYREN, CYSLTR1, DAGLB, DAPK1, DBNL, DCAF12, DCAF15, DCLRE1C, DDIT4, DDOST, DDT, DDX1, DDX17, DDX21, DDX3X, DDX56, DDX60, DDX60L, DEFA1, DEFA1B, DEFA3, DEFA4, DGKZ, DHPS, DHX15, DHX36, DHX58, DMTN, DNAJA3, DNAJB9, DNAJC3, DNASE1, DNASE1L3, DNASE2, DNM1L, DNM2, DOCK11, DPP8, DROSHA, DTX3L, DUS2, DUSP1, DUSP22, DYRK3, DYSF, EBAG9, ECSIT, EEF1G, EEIG1, EIF2AK1, EIF2AK2, EIF2AK4, EIF2B1, EIF2B2, EIF2B4, EIF4E2, EIF4G1, EIF5A, EIF6, ELANE, ELF1, ELMOD2, EMILIN2, ENDOD1, ENO1, EOMES, EP300, EPB42, EPHB6, EPRS1, ERAP1, ERAP2, ERCC1, ERCC2, ETS1, EVI2B, EXO1, EXOC1, EXOSC3, EXOSC4, EXOSC5, EXOSC6, EZR, F2R, FADD, FANCA, FASN, FAXDC2, FBXO38, FBXO7, FBXO9, FBXW7, FCAR, FCER1A, FCER1G, FCGR1A, FCGR2A, FCGR3A, FCGR3B, FCGRT, FCMR, FCN1, FCRL3, FCRLB, FECH, FEM1A, FERRY3, FES, FFAR2, FGL2, FGR, FKBP1A, FLNB, FLOT1, FLOT2, FLVCR1, FMR1, FOS, FOSL2, FOXO3, FPR1, FPR2, FTH1, FURIN, FUT7, FXR1, FYB1, FYN, G6PD, GAB2, GABPA, GAPDH, GATA1, GBA1, GBP1, GBP2, GBP3, GBP4, GBP5, GBP6, GCH1, GCSAM, GFER, GGT1, GNL1, GNLY, GOLPH3, GPER1, GPI, GPR108, GPR171, GPR18, GPR183, GPR65, GPS2, GPSM3, GPX1, GRAMD4, GRB2, GRN, GSDMD, GSN, GSTP1, GTF2F1, GTPBP1, GZMA, GZMB, GZMM, H2BC10, H2BC11, H2BC12, H2BC21, H2BC4, H2BC6, H2BC7, H2BC8, H4C1, H4C13, H4C14, H4C2, H4C3, H4C4, H4C6, H4C9, HCAR2, HCK, HCLS1, HCST, HDAC4, HDAC6, HDAC9, HEATR3, HELLS, HERC5, HES1, HEXIM1, HHEX, HIF1A, HIPK2, HK1, HLA-A, HLA-B, HLA-C, HLA-DMA, HLA-DMB, HLA-DOA, HLA-DPA1, HLA-DPB1, HLA-DQA1, HLA-DQB1, HLA-DRA, HLA-DRB1, HLA-DRB5, HLA-E, HLA-F, HLX, HMCES, HMGB1, HMGB2, HMGB3, HMGN2, HMOX1, HNRNPA0, HNRNPUL1, HP, HPRT1, HRAS, HRH2, HSCB, HSP90AA1, HSPA1A, HSPA1B, HSPA8, HSPB1, HSPD1, HSPH1, ICAM1, ID2, IDE, IER3, IFI16, IFI27, IFI30, IFI35, IFI44, IFI44L, IFI6, IFIH1, IFIT1, IFIT2, IFIT3, IFIT5, IFITM1, IFITM2, IFITM3, IFNAR1, IFNAR2, IFNG, IFNGR1, IFNGR2, IFNLR1, IGBP1, IGFBP2, IGSF6, IKBKB, IKBKE, IKBKG, IKZF1, IKZF3, IL10RA, IL10RB, IL12RB1, IL15, IL16, IL17RA, IL18BP, IL18RAP, IL1B, IL1R1, IL1R2, IL1RN, IL21R, IL27RA, IL2RB, IL2RG, IL32, IL4R, IL5RA, IL6R, IL7R, ILF3, ILRUN, INPP5D, IPO5, IPO7, IRAK1, IRAK3, IREB2, IRF1, IRF2BP2, IRF3, IRF4, IRF7, IRF9, IRS2, ISG15, ISG20, ITCH, ITFG2, ITGA2B, ITGA4, ITGA6, ITGAL, ITGAX, ITGB1, ITGB2, ITGB7, ITGB8, ITK, ITM2A, ITPKB, IVNS1ABP, JAK1, JAK2, JAM3, JAML, JARID2, JCHAIN, JMJD6, JUNB, KARS1, KAT5, KAT6A, KCNQ1, KDELR1, KDM4D, KDM6B, KHDRBS1, KLF10, KLF13, KLF2, KLF4, KLHL6, KLRB1, KLRD1, KLRG1, KLRK1, KRT1, KYNU, L3MBTL3, LAIR1, LAMP1, LAMP2, LAMTOR5, LAPTM5, LAT, LAT2, LAX1, LCK, LCN2, LCP1, LCP2, LDLR, LEF1, LEPR, LFNG, LGALS1, LGALS2, LGALS3, LGALS3BP, LGALS8, LGALS9, LIG4, LILRA1, LILRA2, LILRA5, LILRA6, LILRB2, LILRB3, LILRB4, LIME1, LIMK1, LIPA, LITAF, LMBR1L, LMO4, LNPEP, LOX, LPCAT3, LPXN, LRCH1, LRCH4, LRP1, LRRC14, LRRC8A, LRRK2, LSM14A, LSP1, LST1, LTB, LTB4R, LTBR, LTF, LY75, LY86, LY9, LY96, LYL1, LYPLAL1, LYST, LYZ, MACIR, MAD1L1, MAD2L2, MAFB, MAP2K1, MAP2K2, MAP2K3, MAP2K4, MAP2K7, MAP3K1, MAP3K14, MAP3K20, MAP3K5, MAP3K7, MAP3K8, MAP4K2, MAPK1, MAPK13, MAPK14, MAPK3, MAPK9, MAPKAPK2, MAPKAPK3, MARCHF1, MARCHF2, MARCHF7, MARCHF8, MARCO, MATR3, MAVS, MBP, MCOLN1, MEAF6, MECP2, MED1, MED23, MEFV, METRNL, MFNG, MFSD6, MGLL, MGST2, MIA3, MICU1, MIF, MILR1, MIMS2, MLH1, MLKL, MMP25, MMP8, MMP9, MNDA, MORC3, MOSPD2, MOV10, MPEG1, MPIG6B, MPO, MPP1, MR1, MRC1, MS4A1, MSH3, MSN, MSRB1, MTOR, MTURN, MUL1, MX1, MX2, MYD88, MYH9, MYO18A, MYO1G, MZB1, N4BP1, N4BP3, NAGK, NAIP, NCAPG2, NCAPH2, NCBP1, NCBP3, NCF1, NCF2, NCK1, NCK2, NCKAP1L, NCR3, NDFIP1, NDRG1, NDST1, NDST2, NDUFAF4, NECTIN2, NEK7, NEMP1, NFAM1, NFATC2, NFATC3, NFE2L2, NFIL3, NFKB1, NFKB2, NFKBIA, NFKBIB, NFKBIZ, NFX1, NHEJ1, NINJ1, NKAP, NKG7, NKIRAS2, NLRC3, NLRC4, NLRC5, NLRP1, NLRP12, NLRP3, NMB, NME2, NMI, NOD1, NONO, NOP53, NOTCH2, NPC2, NR1D2, NR1H2, NR3C1, NR4A1, NRROS, NT5C2, NT5C3A, NUB1, OAS1, OAS2, OAS3, OASL, ODC1, OPTN, ORM2, OSCAR, OSM, OTUB1, OTULIN, OXSR1, P2RX1, P2RY11, PACS1, PADI2, PADI4, PAF1, PAFAH1B1, PAG1, PAK1, PAK2, PARK7, PARP1, PARP14, PARP3, PARP4, PARP9, PATZ1, PAX5, PAXIP1, PBK, PBX1, PBXIP1, PCBP2, PCID2, PDCD1LG2, PDCD4, PDE12, PDE4B, PDE4D, PDE5A, PDGFB, PDIA3, PDPK1, PELI1, PER1, PF4, PF4V1, PGLYRP1, PHB1, PHB2, PHPT1, PI3, PIK3AP1, PIK3CA, PIK3CB, PIK3CD, PIK3R5, PIM1, PIM2, PIP5K1C, PITHD1, PJA2, PKN1, PKNOX1, PLA2G4A, PLAA, PLAC8, PLCG1, PLD3, PLD4, PLEC, PLEKHA1, PLEKHM2, PLPP6, PLSCR1, PLVAP, PMAIP1, PML, PNMA1, PNP, POLL, POLQ, POLR3A, POLR3D, POLR3E, POLR3H, POU2AF1, POU2F2, PPARA, PPARD, PPBP, PPIA, PPIB, PPM1B, PPP1R11, PPP1R14B, PPP2R1A, PPP2R3C, PPP3CA, PPP3CB, PPP6C, PQBP1, PRAM1, PRDM1, PRDX1, PRDX2, PRDX5, PRELID1, PREX1, PRF1, PRKAR1A, PRKCB, PRKCD, PRKCE, PRKCH, PRKCQ, PRKDC, PRKRA, PRMT1, PRMT6, PRNP, PROK2, PRTN3, PSEN1, PSMA1, PSMA2, PSMA6, PSMB10, PSMB4, PSMB8, PSMB9, PSME1, PSPC1, PTAFR, PTBP3, PTGDR2, PTGDS, PTGER2, PTGFR, PTK2B, PTMS, PTPN1, PTPN2, PTPN6, PTPRC, PTPRCAP, PTPRJ, PTPRS, PUM1, PURA, PURB, PVR, PYCARD, PYHIN1, QKI, RAB10, RAB14, RAB1A, RAB20, RAB27A, RAB29, RAB2B, RAB32, RAB34, RAB35, RAB43, RAB4A, RAB5B, RAB6A, RAB8B, RAC1, RAC2, RACGAP1, RAF1, RAPGEF1, RARA, RARG, RASAL3, RASSF2, RB1, RBCK1, RBFOX2, RBM14, RBM47, RBPJ, RBX1, RC3H2, RCOR1, REL, RELA, RELB, RFPL2, RFTN1, RFX1, RGCC, RHBDF2, RHOA, RHOH, RICTOR, RIF1, RIGI, RIN3, RIOK3, RIPK2, RIPK3, RIPOR2, RNASE2, RNASE3, RNASE6, RNASEL, RNASET2, RNF125, RNF166, RNF168, RNF185, RNF19B, RNF213, RNF216, RNF26, RNF34, RNF41, RNF8, ROCK1, ROMO1, RORA, RORC, RPL13A, RPL22, RPL30, RPL39, RPS14, RPS15A, RPS19, RPS24, RPS3, RPS6KA3, RPS6KA4, RPS6KA5, RRP1B, RSAD2, RTN4, RTP4, RUBCN, RUNX1, RUNX2, RUNX3, S100A12, S100A8, S100A9, S1PR1, S1PR3, S1PR4, SAMD9, SAMHD1, SAMSN1, SAP30BP, SAR1B, SART1, SASH3, SBNO2, SCAP, SCIMP, SCYL1, SCYL3, SDC4, SEC14L1, SECTM1, SEH1L, SELENOK, SELL, SELP, SEMA4A, SEMA4D, SENP7, SERINC3, SERINC5, SERPINA1, SERPINB9, SERPINE1, SERPING1, SETD6, SFPQ, SFXN1, SH2B2, SH2B3, SH2D2A, SH3KBP1, SHARPIN, SHC1, SHLD1, SIGIRR, SIGLEC1, SIGLEC10, SIN3A, SIPA1, SIRPA, SIRPB1, SIRT1, SIRT2, SIT1, SIVA1, SKAP1, SKAP2, SLA2, SLAMF1, SLAMF6, SLAMF7, SLAMF8, SLC11A1, SLC15A4, SLC1A5, SLC25A40, SLC25A5, SLC26A6, SLC30A1, SLC39A7, SLC40A1, SLC4A1, SLC4A2, SLC7A1, SLC8B1, SLC9B2, SLFN11, SLPI, SMAD3, SMAP1, SMARCA2, SMARCA4, SMARCB1, SMARCC1, SMARCC2, SMARCD1, SMARCD3, SMARCE1, SMCR8, SMPD1, SMPD3, SNAP23, SNCA, SNX4, SOCS1, SOCS3, SOCS5, SOD1, SOS2, SOX4, SP100, SP2, SP3, SPG21, SPI1, SPN, SPON2, SPPL2A, SPPL3, SQSTM1, SRF, SRPK1, ST6GAL1, STAB1, STAT1, STAT2, STAT3, STAT4, STAT6, STING1, STK10, STMN1, STMP1, STOML2, STX4, STX7, STX8, STXBP2, STXBP3, SUCNR1, SUPT6H, SWAP70, SYK, SYNCRIP, SYT11, SYVN1, TAB2, TAB3, TAL1, TANK, TAP1, TAPBP, TAPBPL, TARBP2, TAX1BP1, TBKBP1, TBX21, TCF12, TCF3, TCF7, TCIRG1, TESC, TF, TFE3, TFEB, TGFB1, TGFBR1, TGFBR2, THBS1, THEMIS2, TIAL1, TIFA, TIGIT, TIMP1, TIPE2, TLR1, TLR4, TLR7, TLR8, TMBIM6, TMED1, TMED2, TMED7-TICAM2, TMEM102, TMEM126A, TMEM131L, TMEM14C, TMEM258, TMEM33, TMEM43, TMEM64, TMIGD2, TMOD3, TMSB4X, TNF, TNFAIP6, TNFRSF13C, TNFRSF14, TNFRSF17, TNFRSF1A, TNFRSF1B, TNFRSF4, TNFSF10, TNFSF12, TNFSF12-TNFSF13, TNFSF13, TNFSF13B, TNFSF14, TNFSF4, TNFSF8, TNIP1, TOB2, TOLLIP, TOP2B, TOX, TPD52, TPT1, TRADD, TRAF3, TRAF3IP3, TRAF6, TRAFD1, TRAT1, TREM1, TREX1, TRIB1, TRIM10, TRIM13, TRIM14, TRIM21, TRIM22, TRIM23, TRIM25, TRIM26, TRIM27, TRIM28, TRIM35, TRIM38, TRIM4, TRIM44, TRIM56, TRIM58, TRIM62, TRIM65, TRIM68, TSC22D3, TSPO2, TTC4, TUBB, TUBB4B, TUSC2, TWSG1, TXK, TXLNA, TYK2, TYROBP, UAP1, UBA7, UBASH3A, UBASH3B, UBE2J1, UBE2K, UBE2L6, UBE2N, UBE2W, UBL7, UBQLN1, UFD1, UFL1, UNC93B1, UNG, URI1, USP14, USP15, USP18, USP20, VAMP2, VAMP3, VAMP7, VAMP8, VAPB, VAV3, VDAC1, VDAC3, VEGFB, VEZF1, VIM, VPREB3, VPS26B, VPS54, VSIR, VSTM1, VWCE, WAS, WDFY1, WDR37, WDR41, WIPI2, WNK1, WRNIP1, XBP1, XCL1, XIAP, XRCC5, XRCC6, YTHDF1, YTHDF2, YWHAE, YWHAZ, YY1, ZAP70, ZBTB1, ZBTB16, ZBTB17, ZBTB2, ZBTB20, ZBTB33, ZBTB6, ZBTB7A, ZBTB7B, ZC3HAV1, ZCCHC3, ZDHHC12, ZDHHC18, ZDHHC5, ZEB2, ZFP36L1, ZFP36L2, ZFPM1, ZMIZ1, ZMPSTE24, ZMYND11, ZNF148, ZNF683, ZNFX1, ZP3, ZYX
